Paper: PMC11172252
Gene lists read by software from the paper's tables and supplementary files (Rummagene). Names were converted to human gene symbols, whatever the organism studied; row order is not kept.

Column: cells-13-00921.nxml-Table_1-Mediator
Genes (16): ARG1, BDNF, C3, CCL2, CXCL10, ELOVL1, FABP7, FZD1, HMGB1, IL17A, ITGA6, MFGE8, NLRP3, SERPINA3, SPHK1, SRR
